Paper: PMC9872371
Gene lists read by software from the paper's tables and supplementary files (Rummagene). Names were converted to human gene symbols, whatever the organism studied; row order is not kept.

Column: 12885_2023_10544_MOESM5_ESM.xlsx-maganta_gene-Table_S5_Genes_in_magenta_module
Caption: magenta module, and found a significant correlation between them (r = 0.34, p = 0.000**5**)  Additional file 5: Table S5. Genes in magenta module
Genes (100): ACKR1, ACVRL1, ADGRA2, AEBP1, APOLD1, BGN, CALD1, CAV1, CAVIN1, CAVIN3, CCN1, CCN2, CD93, CHD3, CLEC14A, CLIC4, CLK1, COL12A1, COL15A1, COL18A1, COL1A1, COL1A2, COL3A1, COL4A1, COL4A2, COL5A1, COL5A2, COL6A1, COL6A2, COL6A3, CRIP2, CTHRC1, CTSK, CXCL12, DLG1, EMP1, ENG, EPAS1, ESAM, FBN1, FSCN1, FSTL1, GASK1B, GJA1, GNG11, HSPG2, HTRA1, IGFBP7, IL1R1, IL7R, ITGA5, ITGB1, LAMA4, LAMB1, LGALS1, LOXL2, LRBA, LUM, MCAM, MMP1, MMP14, MMP2, MMP9, MRC2, NID1, NOTCH3, NRP1, PATJ, PCOLCE, PDGFRB, PDLIM7, PECAM1, PLAU, PLOD2, PLVAP, PLXND1, POSTN, PRCP, PXDN, RAB31, RAMP2, RHOQ, S1PR1, SDC2, SERPINF1, SHC1, SPARC, SPP1, SPRY1, STAB1, TGFB1I1, TGFBI, THBS1, THBS2, THY1, TIMP2, TUBB6, VCAN, VIM, VWF
